Paper: PMC11170780
Source: Rummagene, which extracts columns of genes from supplementary tables. Genes are given as human symbols even where the study used another organism, and not in the table's order.

Column: 40246_2024_625_MOESM1_ESM.xlsx-Table_S4-genesymbol
Genes (503): A2ML1, AADACL3, ABCB5, ABCG4, ABL2, ABRAXAS1, ACSL6, ACTN4, ADAMTS4, ADD2, ADM2, AFF2, AFG2A, AHCYL2, AKR7A2, AKT1S1, ALDH6A1, ALDOA, ALG1, AMOTL2, ANKRD45, ANKRD9, ANKS4B, AP1S1, AP3M1, APCDD1, APTX, AQP3, AQR, AR, ARID1A, ARL10, ARL16, ARNT, ARSK, ASH1L, ATF7IP, ATG14, ATOH8, ATP5MC2, ATR, ATXN1L, B4GALT1, BACH1, BHLHA15, BHMT2, BMP7, BMPR1A, BMPR2, BNC2, BPNT1, BPTF, BTBD3, BTBD9, BTG2, C10orf105, C17orf75, C3, C6orf132, CABP4, CADM1, CAMK2D, CAMKK2, CAPZA2, CAPZB, CASP14, CCDC69, CCDC88A, CCNE1, CD180, CDC14B, CDC37, CDC42, CDK9, CEBPB, CELF1, CENPU, CEP89, CFAP300, CFHR5, CGN, CHRDL1, CHRNB1, CIAO1, CISD2, CLDN1, CNBP, CNKSR3, COCH, COL13A1, CORO2B, COX20, CREB3L2, CRK, CTCFL, CYCS, CYP27C1, CYP2W1, DAZAP1, DBN1, DBT, DCP1A, DDX19B, DENND4C, DENND5B, DFFA, DGKE, DGKH, DHTKD1, DIAPH1, DIS3L, DLGAP4, DLX6, DNAAF10, DNAJC10, DNAJC22, DNAJC28, DNAJC8, DNMT1, DPF1, DRAXIN, DSTYK, E2F6, ECPAS, EEF1A1, EEF2K, EIF5AL1, ELAVL3, ELP2, EMC10, EMCN, ENPP5, ENSA, ENTPD7, EPAS1, ERAP2, FAABTP, FADS6, FAM120AOS, FAM177A1, FAM20B, FAM229B, FAM53C, FASTK, FBXW8, FFAR2, FGFR1, FGFR1OP2, FITM2, FNDC5, FOSL1, FOXK1, FRMPD4, FXN, G6PC1, GARIN1A, GATA6, GDE1, GEMIN6, GFPT1, GINM1, GK5, GLUD1, GMCL1, GMEB1, GNB4, GNPNAT1, GPR107, GPR108, GPR155, GPR82, GRIN2B, GRK3, GRSF1, GRWD1, GSR, GSTA4, GSTM3, GTPBP10, H6PD, HACE1, HDX, HEATR5A, HES2, HEYL, HINFP, HM13, HMGA1, HMGA2, HMGB1, HNRNPA0, HOOK3, HOXB5, HPSE, HSD17B12, HYPK, IBA57, ICA1L, IDS, IFFO2, IFNAR1, IGDCC4, IGF1R, IGSF6, IKZF3, IL10RA, IL10RB, IL6R, INO80, IQSEC2, IRAK4, ISCA2, ISCU, ITPRIPL1, KAT7, KCMF1, KCNJ6, KDM2A, KDM5A, KHSRP, KIAA1143, KIAA1191, KIAA1614, KITLG, KLF16, KLHL7, KRABD2, LASP1, LDHB, LDLR, LIAS, LILRA2, LIMS1, LMAN2L, LMLN, LONP2, LRCH3, LRIG2, LRP10, LRRC8B, LSM10, LUC7L2, LUZP1, LY6H, MAVS, MCM4, MCM8, MCOLN2, MCTS1, MDC1, MDM2, MED17, MED7, METTL22, MICAL2, MIEF1, MIMS1, MLXIP, MOG, MPV17, MPZ, MRE11, MSANTD1, MYBL1, MYC, MYLK3, MYO5B, MYOZ3, NAB2, NCKAP1, NEURL1B, NFATC3, NIPAL1, NKAP, NLK, NOL10, NOM1, NPTXR, NQO2, NTRK3, NUP93, NYAP2, OAS2, OGFOD1, ONECUT3, ORAI2, OXA1L, PABPC1L2A, PABPC1L2B, PANK2, PANK3, PARVB, PBX2, PCSK9, PDE4C, PDE6A, PDP2, PDPK1, PDZD4, PEDS1-UBE2V1, PEX26, PEX5L, PFKFB3, PHACTR2, PHAX, PHF12, PI4K2B, PIAS2, PIGG, PIKFYVE, PIWIL1, PKM, PLA2G12A, PLAGL2, PLEKHB2, PLEKHM3, PLEKHS1, PLIN5, PLXDC2, PNPT1, POC1A, POFUT4, POLR2D, POTED, POU2F1, POU2F2, PPIC, PPM1K, PPP4R2, PRKAR2A, PRPF38A, PRPF4, PRR11, PRRT3, PSMB2, PSME3, PTCD3, PTDSS1, PTGR3, PTK7, PTPN14, PVR, QRSL1, RAB11FIP1, RAB1B, RAB27A, RAD50, RAE1, RALBP1, RAMAC, RANBP10, RBM48, REEP5, REL, RELCH, RFFL, RNF14, RNF222, RREB1, RSBN1L, RSPH3, RTTN, SAMD4B, SAMD5, SBK1, SCD, SCO1, SCRG1, SEC14L5, SEC23B, SELENON, SEMA5A, SET, SF1, SF3B1, SGPP2, SHISA9, SIK2, SIX1, SLC16A10, SLC25A16, SLC25A45, SLC26A9, SLC29A2, SLC31A1, SLC35B4, SLC35F5, SLC38A1, SLC6A17, SLC7A8, SLC8A1, SMG1, SMG6, SMG7, SMYD4, SNRPD1, SOCS7, SOD2, SOX7, SP110, SPATA2, SRARP, SRCAP, SREBF1, ST3GAL1, ST3GAL2, ST6GAL2, STK35, STX6, STXBP2, SUGT1, SUOX, SYAP1, SYNRG, SYT2, SYT7, TAOK1, TARS2, TCEANC2, TERB2, TGFBR3L, TIGAR, TIGIT, TIMELESS, TIMM8A, TIPE1, TLE3, TM9SF1, TM9SF4, TMEM168, TMEM67, TMPRSS5, TPRG1L, TRIM29, TRIM65, TRIM66, TRIM72, TRMT10B, TRPM7, TRRAP, TRUB2, TSPAN14, TSPAN31, TSPAN6, TSPYL4, TUBB, TXLNG, TXNL1, UBA52, UBE2V1, UBXN2A, UGGT1, UHMK1, UMPS, UROS, USB1, USHBP1, USP14, VHL, VSIG1, VSIG2, WASF2, WDR12, WDR77, WIPF3, WNT5B, WSB2, WWC1, XPO5, XPO6, YIPF4, ZBED1, ZBTB24, ZBTB25, ZC2HC1C, ZDHHC22, ZDHHC8, ZFP14, ZFP82, ZFYVE27, ZKSCAN1, ZNF101, ZNF106, ZNF135, ZNF207, ZNF251, ZNF320, ZNF333, ZNF347, ZNF417, ZNF426, ZNF431, ZNF546, ZNF551, ZNF556, ZNF561, ZNF566, ZNF652, ZNF655, ZNF665, ZNF8, ZNF829, ZNF841
